Paper: PMC10817939 (part 4 of 4)
Gene lists read by software from the paper's tables and supplementary files (Rummagene). Names were converted to human gene symbols, whatever the organism studied; row order is not kept.

Column: 41467_2024_45141_MOESM14_ESM.xlsx-Sheet1-Unnamed_4
Genes (22): IFIT2, SHFL, DTX3L, CMPK2, ZNF433, DDX60, RSAD2, PCDHB2, OAS1, IFI16, IFITM3, OAS2, OAS3, ZNF329, MX1, IFIT3, MX2, SP110, SLCO3A1, IFI44, DTX4, RIGI
